Paper: PMC9922616
Source: Rummagene, which extracts columns of genes from supplementary tables. Genes are given as human symbols even where the study used another organism, and not in the table's order.

Column: Table_1.xlsx-Nr_9_Undiff_vs_diff_colonoids-Unnamed_1; Table_1.xlsx-Nr_9_Undiff_vs_diff_colonoids-Unnamed_2
Caption: Materials are listed in **Supplementary File 1**  Click here for additional data file
Genes (224): ADGRG4, ADIPOQ, ADM, AFP, AGR2, ALCAM, ALOX5, ALPI, ANPEP, AQP3, ARX, ASCL2, ASIC5, ASPM, ATG16L1, ATOH1, AVIL, AXIN2, BACE2, BMI1, CA1, CA2, CA4, CAMK2B, CCK, CDHR2, CDON, CDX2, CFD, CHAT, CHGA, CHGB, CIB2, CLCA1, CPE, CREB3L1, CRH, CSF2, CTNNB1, DCLK1, DEFA5, DEFA6, DLL1, DLL4, DMBT1, DRD3, E2F1, E2F2, E2F3, EIF1, ENO2, ENO3, ENPP2, EPHB2, EPHB3, ESPN, EVX1, EZR, FABP1, FABP2, FABP4, FABP5, FCGBP, FFAR1, FFAR3, FFAR4, FGF1, FUT1, GAL, GALNT12, GAST, GATA4, GATA5, GATA6, GCG, GFI1B, GFRA3, GHRL, GIP, GJB1, GLP1R, GLP2R, GNA14, GNAT3, GNG13, GP2, GPX2, GPX3, GUCA2A, GUCA2B, HOPX, HOXA7, HOXB7, HOXD10, HOXD4, IAPP, IL13RA1, IL17RB, IL25, IL4R, INSL5, INSM1, IRAG2, IRF7, ISL1, ITLN1, KCNE3, KCNN4, KCNQ1, KLF15, KLF3, KLF6, KLK1, KRT20, KRT7, LCN2, LGR4, LGR5, LMX1A, LRIG1, LRRC26, LY6E, LYZ, MANF, MC4R, MKI67, MLN, MMP7, MSI1, MUC1, MUC13, MUC2, MUC3A, MUC4, MUC5AC, MUC5B, MYC, NCAM1, NEUROD1, NEUROG3, NKX2-2, NLRP6, NOD2, NPSR1, NREP, NRGN, NTS, NUCB2, OLFM4, ONECUT2, OSR2, OTOGL, PAX6, PCNA, PCSK1, PDIA5, PDX1, PGLYRP1, PHGR1, PIEZO2, PLA2G10, PLA2G2A, PLCB2, PNLIPRP2, POU2F3, PRAC2, PROM1, PRSS1, PTGS1, PTGS2, PTPRC, PYY, RAP1A, REG3G, REG4, RETNLB, RGS2, RIMBP2, RIPK2, RNASE4, RXFP4, SCGN, SCT, SDHA, SLC12A2, SLC18A1, SLC26A3, SLC5A8, SLC9A8, SMOC2, SOX9, SPDEF, SPIB, SPINK4, SST, SSTR2, SUCNR1, SYP, TAC1, TAS1R2, TAS1R3, TERT, TFF3, TLR5, TLR9, TM4SF20, TM4SF4, TMEM207, TNFRSF19, TNFRSF9, TPH1, TPSG1, TRAF6, TRPA1, TRPM5, TRPM6, TSLP, VEGFA, VIL1, VWA5B2, WNT3, WNT9B, XPNPEP2, ZG16

Column: Table_1.xlsx-Nr_10_Cell_marker_list_scRNA-Name; Table_1.xlsx-Nr_10_Cell_marker_list_scRNA-ID
Caption: Materials are listed in **Supplementary File 1**  Click here for additional data file
Genes (45): AFP, ALOX5, ALPI, ANPEP, ASCL2, ASPM, AXIN2, BIRC5, CA1, CA2, CDHR2, CHGA, CHGB, ENO3, ENPP2, EPHB2, ESPN, FABP1, FABP2, FCGBP, GCG, INSM1, LGR5, MKI67, MUC1, MUC13, MUC2, MUC3A, MUC4, MUC5B, MYC, OLFM4, PCNA, PHGR1, PLA2G10, POU2F3, RGS2, SLC12A2, SLC26A3, SMOC2, SPINK4, SYP, TPSG1, TRPM6, ZG16

Column: Table_1.xlsx-Nr_11_Curated_list_Hypoxiagenes-ID; Table_1.xlsx-Nr_11_Curated_list_Hypoxiagenes-Gene_name
Caption: Materials are listed in **Supplementary File 1**  Click here for additional data file
Genes (44): ADORA2B, ANXA2, APEX1, ARNT2, ATP1B1, ATR, BLM, CASP1, COPS5, DDIT4L, DNAJC5, F10, F3, GBE1, GYS1, HNF4A, HPRT1, IER3, ING4, JMJD6, LGALS3, MAP3K1, MB, NAMPT, NCOA1, NFKB1, NOS1, NOS3, ODC1, P4HA1, PER1, PFKFB3, PIK3CA, PLAU, PRKAA2, RBPJ, RUVBL2, SLC16A3, SLC2A8, SOD3, TGFBR2, TXNIP, USF2, VDAC1

Column: Table_1.xlsx-Nr_16_Hypoxia_genes_in_colono-gene_id
Caption: Materials are listed in **Supplementary File 1**  Click here for additional data file
Genes (366): ABCB1, ABCG2, ACAA2, ACAN, ACE, ACE2, ADAM8, ADAMTS1, ADM, ADORA2B, ADRA1B, AGER, AJUBA, AK3, AK4, AKT1, ALDOA, ALDOC, ALKBH5, ANGPT1, ANGPT2, ANGPT4, ANGPTL4, ANK1, ANKRD1, ANKRD37, ANXA1, ANXA2, APEX1, AQP1, AQP3, ARNT, ARNT2, ATP1B1, ATP7A, ATR, ATRIP, AURKA, B3GAT1, BACH1, BAD, BCL2, BCL2L1, BHLHE40, BHLHE41, BIK, BLM, BMP7, BNIP3, BNIP3L, BRIP1, BSG, CA12, CA9, CAD, CAPG, CARD16, CASP1, CASR, CAV1, CBR1, CCN2, CCNA2, CCNB1, CCNG2, CD274, CD34, CD99, CDC42, CDKN1A, CDKN1B, CDKN1C, CFLAR, CHCHD2, CITED2, CLCA1, COL10A1, COL1A1, COL1A2, COL2A1, COL3A1, COL5A1, COPS5, COX4I2, CP, CPEB1, CPEB2, CREBBP, CUL2, CX3CR1, CXCL12, CXCR4, CYBB, DDAH1, DDIT4, DDIT4L, DNAJC5, DNMT3A, E2F1, EDN1, EDN2, EGLN1, EGLN2, EGLN3, EGR1, EIF4EBP1, ELOB, ELOC, ENDOG, ENG, ENO1, ENPEP, EP300, EPAS1, EPO, ERO1A, F10, F3, FABP1, FAM162A, FECH, FGF2, FLT1, FMN2, FOS, FOXO3, GAPDH, GATA6, GBE1, GNB1, GNGT1, GPI, GYS1, H2AC17, HIF1A, HIF1AN, HIF3A, HIGD1A, HILPDA, HIPK2, HK1, HK2, HMGCL, HMOX1, HNF4A, HOXA13, HP1BP3, HPRT1, HYOU1, ICAM1, ID2, IER3, IGFBP1, IGFBP3, ING4, IRAK1, JMJD6, KCND2, KCNK2, KCNK3, KCNMB1, KDM3A, KITLG, L1CAM, LDHA, LEP, LGALS1, LGALS3, LIMD1, LMNA, LONP1, LOX, LOXL2, LOXL4, LRP1, MAP3K1, MB, MCL1, MDM2, MDM4, MET, MGARP, MIF, MMP2, MMP9, MPL, MSH2, MSH6, MT3, MTOR, MXI1, MYC, NAMPT, NANOG, NCOA1, NDNF, NDRG1, NFE2L2, NFKB1, NIFK, NKX3-1, NOL3, NOP53, NOS1, NOS2, NOS3, NOTCH1, NPEPPS, NPM1, NR4A2, NT5E, ODC1, OPA1, OPRD1, P4HA1, P4HA2, P4HB, PAK1, PCK1, PDGFB, PDK1, PDK3, PER1, PFKFB3, PFKFB4, PFKL, PFKP, PGF, PGK1, PHB2, PIK3CA, PINK1, PKM, PLAU, PLAUR, PLIN2, PLK3, PMAIP1, POU5F1, PPARD, PPARGC1A, PPFIA4, PPP1R3C, PRKAA1, PRKAA2, PRKCE, PROK1, PSMA1, PSMA2, PSMA3, PSMA4, PSMA5, PSMA6, PSMA7, PSMA8, PSMB1, PSMB10, PSMB11, PSMB2, PSMB3, PSMB4, PSMB5, PSMB6, PSMB7, PSMB8, PSMB9, PSMC1, PSMC2, PSMC3, PSMC4, PSMC5, PSMC6, PSMD1, PSMD10, PSMD11, PSMD12, PSMD13, PSMD14, PSMD2, PSMD3, PSMD4, PSMD5, PSMD6, PSMD7, PSMD8, PSMD9, PSME1, PSME2, PSME3, PSME4, PSMF1, PTEN, PTGIS, PTGS2, PTN, RAB20, RAC1, RASSF1, RBPJ, RBX1, RGCC, ROCK2, RORA, RPS27A, RUVBL2, RWDD3, S100A4, S100B, SCN2A, SERPINE1, SFRP1, SIRT1, SIRT2, SIRT4, SLC16A3, SLC16A4, SLC29A1, SLC2A1, SLC2A2, SLC2A3, SLC2A4, SLC2A8, SLC8A1, SLC8A3, SLC9A1, SOD3, SOX2, SOX9, SRC, STC1, STC2, STOX1, STUB1, SUV39H1, SUV39H2, TBL2, TERT, TF, TFRC, TGFB1, TGFB2, TGFB3, TGFBR2, TGM2, THBS1, TIGAR, TMBIM6, TP53, TPI1, TRPC6, TWIST1, TXNIP, UBA52, UBB, UBC, UBQLN1, UCN3, USF2, USP19, VASN, VDAC1, VEGFA, VHL, WT1, ZFP36L1, ZNF395

Column: Table_1.xlsx-Nr_16_Hypoxia_genes_in_colono-gene_name
Caption: Materials are listed in **Supplementary File 1**  Click here for additional data file
Genes (368): ABCB1, ABCG2, ACAA2, ACAN, ACE, ACE2, ADAM8, ADAMTS1, ADM, ADORA2B, ADRA1B, AGER, AJUBA, AK3, AK4, AKT1, ALDOA, ALDOC, ALKBH5, ANGPT1, ANGPT2, ANGPT4, ANGPTL4, ANK1, ANKRD1, ANKRD37, ANXA1, ANXA2, APEX1, AQP1, AQP3, ARNT, ARNT2, ATP1B1, ATP7A, ATR, ATRIP, AURKA, B3GAT1, BACH1, BAD, BCL2, BCL2L1, BHLHE40, BHLHE41, BIK, BLM, BMP7, BNIP3, BNIP3L, BRIP1, BSG, CA12, CA9, CAD, CAPG, CARD16, CASP1, CASR, CAV1, CBR1, CCN2, CCNA2, CCNB1, CCNG2, CD274, CD34, CD99, CDC42, CDKN1A, CDKN1B, CDKN1C, CFLAR, CHCHD2, CITED2, CLCA1, COL10A1, COL1A1, COL1A2, COL2A1, COL3A1, COL5A1, COPS5, COX4I2, CP, CPEB1, CPEB2, CREBBP, CUL2, CX3CR1, CXCL12, CXCR4, CYBB, DDAH1, DDIT4, DDIT4L, DNAJC5, DNMT3A, E2F1, EDN1, EDN2, EGLN1, EGLN2, EGLN3, EGR1, EIF4EBP1, ELOB, ELOC, ENDOG, ENG, ENO1, ENPEP, EP300, EPAS1, EPO, ERO1A, F10, F3, FABP1, FAM162A, FGF2, FLT1, FMN2, FOS, FOXO3, GAPDH, GATA6, GBE1, GNB1, GNGT1, GPI, GYS1, H2AC17, HIF1A, HIF1AN, HIF3A, HIGD1A, HILPDA, HIPK2, HK1, HK2, HMGCL, HMOX1, HNF4A, HOXA13, HP1BP3, HPRT1, HYOU1, ICAM1, ID2, IER3, IGFBP1, IGFBP3, ING4, IRAK1, JMJD6, KCND2, KCNK2, KCNK3, KCNMB1, KDM3A, KITLG, L1CAM, LDHA, LEP, LGALS1, LGALS3, LIMD1, LMNA, LONP1, LOX, LOXL2, LOXL4, LRP1, MAP3K1, MB, MCL1, MDM2, MDM4, MET, MGARP, MIF, MMP2, MMP9, MPL, MSH2, MSH6, MT-CO3, MT-ND1, MT3, MTOR, MXI1, MYC, NAMPT, NANOG, NCOA1, NDNF, NDRG1, NFE2L2, NFKB1, NIFK, NKX3-1, NOL3, NOP53, NOS1, NOS2, NOS3, NOTCH1, NPEPPS, NPM1, NR4A2, NT5E, ODC1, OPA1, OPRD1, P4HA1, P4HA2, P4HB, PAK1, PCK1, PDGFB, PDK1, PDK3, PER1, PFKFB3, PFKFB4, PFKL, PFKP, PGF, PGK1, PHB2, PIK3CA, PINK1, PKM, PLAU, PLAUR, PLIN2, PLK3, PMAIP1, POU5F1, PPARD, PPARGC1A, PPFIA4, PPP1R3C, PRKAA1, PRKAA2, PRKCE, PROK1, PSMA1, PSMA2, PSMA3, PSMA4, PSMA5, PSMA6, PSMA7, PSMA8, PSMB1, PSMB10, PSMB11, PSMB2, PSMB3, PSMB4, PSMB5, PSMB6, PSMB7, PSMB8, PSMB9, PSMC1, PSMC2, PSMC3, PSMC4, PSMC5, PSMC6, PSMD1, PSMD10, PSMD11, PSMD12, PSMD13, PSMD14, PSMD2, PSMD3, PSMD4, PSMD5, PSMD6, PSMD7, PSMD8, PSMD9, PSME1, PSME2, PSME3, PSME4, PSMF1, PTEN, PTGIS, PTGS2, PTN, RAB20, RAC1, RASSF1, RBPJ, RBX1, RGCC, ROCK2, RORA, RPS27A, RUVBL2, RWDD3, S100A4, S100B, SCN2A, SDIM1, SERPINE1, SFRP1, SIRT1, SIRT2, SIRT4, SLC16A3, SLC16A4, SLC29A1, SLC2A1, SLC2A2, SLC2A3, SLC2A4, SLC2A8, SLC8A1, SLC8A3, SLC9A1, SOD3, SOX2, SOX9, SRC, STC1, STC2, STOX1, STUB1, SUV39H1, SUV39H2, TBL2, TERT, TF, TFRC, TGFB1, TGFB2, TGFB3, TGFBR2, TGM2, THBS1, TIGAR, TMBIM6, TP53, TPI1, TRPC6, TWIST1, TXNIP, UBA52, UBB, UBC, UBQLN1, UCN3, USF2, USP19, VASN, VDAC1, VEGFA, VHL, WT1, ZFP36L1, ZNF395
